Gene lists read by software from the paper's tables and supplementary files (Rummagene). Names were converted to human gene symbols, whatever the organism studied; row order is not kept.

Genes (438): PDE4DIP, SRRM1, ZYX, HNRNPH3, TSG101, KDM6A, SRSF9, SS18, RPS13, PABPC1, SEPTIN11, MED15, TWF1, MED6, HSPA6, FTL, HNRNPA3, PLOD1, BCL7C, SAP130, RPL23A, ALDH16A1, EIF4A3, RPL10A, NUCLEOLIN, EDC3, HGS, YWHAB, YWHAQ, MIB1, FTH1, MED23, SIN3B, SEPTIN2, NEXN, PAIP1, PPP1CA, PDLIM7, PCBP1, WTAP, CAVIN2, CCNC, SF3B2, MRE11, NUFIP2, EHD1, H1-2, VPS28, CAV1, DCP1A, MED20, EDC4, LRRC59, SEC16A, MOV10, HNRNPK, HDAC2, ANAPC1, APOBEC3F, ACTR3, TRIOBP, AGO2, ALYREF, DHX9, LARP1, RPL4, HIP1R, FAM120C, ANAPC5, DMAP1, CASC3, HELZ2, IGF2BP2, CKAP4, NCOA6, PCBP2, VPS37A, RPS3A, PLEC, EIF4G3, WDR5, RPL7A, IFIT3, WDR77, AP1B1, MAP1A, CALD1, STAU2, CSDE1, DDX6, RBM15, EFHD2, KMT2A, HNRNPA1, TPM3, PYCR1, SF3B1, HNRNPAB, DOCK7, PARP12, SYNCRIP, DDX1, SEPTIN9, MED4, AKAP9, SPATS2L, PAXIP1, G3BP1, ACIN1, PRDX4, SMARCD3, SNX9, ACTC1, EIF2S3, IFIT1, HDLBP, COL5A1, ACTN1, NUDT21, THRAP3, EIF3B, RPS27A, ACTB, BCL7B, RAI14, RPL17, SFPQ, KANK1, RPL18A, RPS6, ILF3, ARHGAP24, MYO6, CHTOP, PGAM5, HNRNPC, TRRAP, EIF2AK2, CREB1, FLNA, GULP1, IGF2BP3, RPL13, SERBP1, RPL19, PRMT1, PTBP3, ASH2L, TPM4, STAM, HSPA5, SRSF1, SMARCD2, CREBBP, RBMS2, RPL3, MED13L, FN1, SRSF6, SVIL, SIN3A, BCLAF1, ASPH, SRSF3, POTEI, YME1L1, RPL21, RPL10, PURB, YTHDF2, FXR2, YBX3, DES, KIF1B, IMMT, TPM1, MYH9, RPS4X, SMARCC1, FLOT2, DBN1, SAP30, MYL6, ARHGAP22, HNRNPM, PURA, ACTL6A, XRCC5, CDC27, TUBB3, RTCB, SPTBN1, RPL7, TNRC6B, NCBP1, MED13, RPL13A, OASL, HNRNPA0, NARS1, MYH14, RBFOX1, SH3BP1, BRMS1L, DPF2, CHCHD3, RBBP5, YTHDF3, LMO7, CTNND1, MED1, BTBD10, FLNC, CAVIN3, MX2, EIF3I, LUZP1, HELZ, RPL9, TRAF6, ANAPC7, DDX17, NUDC, TUBG1, CAPZB, TNS1, FAM120A, MBNL1, ARID1B, CAPZA2, TSLIG3A, RBM14, MX1, AP2A2, FKBP15, BCL9L, LIMA1, ATAD3A, PPAT, SHKBP1, MED12, PABPC4, PRKRA, EIF4A1, IFI16, EIF4E, SAMM50, SEPTIN10, LSM14B, ACTA2, SEC24A, MED8, TRIM21, EIF3H, ATXN2, SMARCD1, HDAC1, SHFL, WDR91, EIF4G1, DHX30, MYO1C, RBM25, MED14, ACTG1, LRRFIP2, TUBB4B, SEPTIN8, ARPC1B, MED16, TUBB2A, MYO5A, ARPC1A, KHDRBS1, TJP1, ISG15, HNRNPU, FRYL, TBC1D10B, ZCCHC3, DDX5, ELAVL1, YLPM1, ANAPC10, RPS4Y1, CDK19, FLNB, PRPF19, DHX15, RTRAF, RPLP0, RPS5, SMARCC2, AGO4, RPL28, AGO3, EHD4, TRIM25, UPF1, THBS3, CDK8, SEC23A, SNRPA, RPS8, UPF2, PARP9, TGM2, RPL15, SLC25A6, RPL14, DPF3, RPL8, PTBP1, PUM1, MAP4, NUDT5, MED27, RBBP4, TFG, HNRNPH1, FMR1, SUDS3, EIF4ENIF1, YBX1, PRDX2, ATXN2L, ZNFX1, EIF3F, EIF3A, ADD3, LIMCH1, SRRM2, EP400, PYCR2, XRCC6, RBBP7, AP2B1, LASP1, NFAT5, ERBIN, HNRNPUL1, CAPRIN1, DNAJC13, VIM, ACTR2, RPL26, NBN, HNRNPF, KCTD3, RPL35, STAU1, KIF1C, HNRNPH2, EP300, DDI2, MYO1B, MED28, DAPK3, DDX3X, STRAP, PRPF40A, SRSF7, RBMX, DST, DDX20, MPRIP, EIF3E, KMT2C, ARPC2, YTHDF1, PRDX1, NPM1, HOMER3, TPM2, DDX3Y, RBMS1, MED30, ILF2, HNRNPDL, NES, RAD50, ANKRD40, ACTBL2, RPS3, H1-5, GEMIN4, CAVIN1, TMOD3, MYH10, PRKAR2A, HSPA8, SMARCA4, SERPINE1, AHCY, MIB2, PRRC2C, ARID1A, CDC16, EHD3, HNRNPA2B1, G3BP2, CMAS, EHD2, MED29, TRA2B, SPATS2, SRSF10, DERA, CRIP2, ENAH, RPS2, AP2M1, SEPTIN6, CAPZA1, TRA2A, HNRNPD, FGF2, RRBP1, CORO1C, MYL6B, TUBGCP2, SMARCA2, SERPINH1, AP2A1, LSM12, MED24, SEPTIN7, ZC3HAV1, VASP, SMTN, FXR1, MED17, COL6A3, RPL18, SMARCE1, RPL6, NONO, AGO1
Column: FEBS-292-776-s002.xlsx-Rep1-Unnamed_31

Genes (454): ILF3, LSM14A, DHX15, PRPF40A, ZYX, RPL18A, ACTR2, RPS2, RPL4, TPM1, IFIT1, FKBP15, GULP1, HNRNPH1, YTHDF1, MED24, FLNB, MED6, EIF4A3, G3BP2, PTBP3, NUDC, MYH14, ANAPC1, ACTR3, PURA, SMARCC1, TUBB2A, NCBP1, SRSF9, HNRNPUL1, UPF1, MATR3, EHD2, MYH10, RPL23A, KIF1B, RPL17, TNRC6B, CRIP2, HNRNPF, SMARCA4, ZC3HAV1, YWHAQ, MED14, EIF3A, SLC25A6, ATXN2, HNRNPU, FTL, TRIOBP, CCNC, WDR77, SHFL, HELZ, ADD3, CAVIN2, COL5A1, FXR2, FGF2, YTHDF3, PGAM5, EIF3E, RBFOX1, MYL6B, HNRNPH2, PDLIM7, EIF3I, DDX1, DCP1A, DDX3Y, AGO2, SMARCD1, TJP1, UPF2, NUDT21, ARPC1B, MPRIP, MED1, HIP1R, HOMER3, SRSF3, STRAP, HELZ2, PABPC4, PAIP1, PDE4DIP, TPM2, THRAP3, IFIT3, DES, RPL7A, KMT2C, SIN3A, TRAF6, SEPTIN11, WDR81, HGS, RPS3A, FTH1, NBN, XRCC5, RPL14, SPATS2, RPL26, MED17, CAPZA1, SEC23A, FLNA, MIB2, MED29, LSM14B, FRYL, PRRC2C, PRDX2, NUCLEOLIN, HNRNPM, CDC27, CDK8, MYH9, TUBB4B, EIF4ENIF1, PABPC1, SPATS2L, DDX6, RPL10A, EIF3H, SEC16A, MED16, LSM12, RPL21, SF3B1, HNRNPH3, LMO7, MBNL1, YTHDF2, EDC4, FLNC, RBM14, ARHGAP22, DHX9, CASC3, PUM1, STAU2, HSPA6, CREB1, YLPM1, ILF2, SH3BP1, AHCY, MED13, RRBP1, DDX5, MYO1B, BTBD10, RPL13A, ACIN1, HNRNPDL, TRIM25, CTNND1, BRMS1L, PURB, RTCB, NUDT5, HDAC2, EIF3B, YWHAB, CAPZB, ELAVL1, NPM1, RPS6, SRSF1, SRSF7, CAPZA2, BCL7B, RPL3, PCBP1, SNRPA, SYNCRIP, SUDS3, FLOT1, EIF4E, SIN3B, AP2M1, HNRNPR, CAV1, PARP12, CKAP4, SERPINE1, SRSF6, MIB1, YBX1, SRSF10, G3BP1, RBM15, GEMIN4, SAP30, WTAP, TPM4, SERBP1, CORO1C, RPS9, WDR91, PRPF19, H1-2, YME1L1, TWF1, TFG, AP2A2, MED18, MRE11, PRDX4, IGF2BP3, TGM2, HDAC1, MX1, RBMS2, ZCCHC3, TRIM21, PTBP1, RPS3, SERPINH1, TRA2B, EHD4, SMTN, RPL28, DDX17, PRRC2A, EIF4G1, TUBG1, RPL18, NES, SRRM1, RPL15, DHX30, XRCC6, HNRNPK, TRA2A, HSPA8, SMARCD3, ALDH16A1, DOCK7, WDR5, EIF2AK2, RPL35, PRDX1, ALYREF, MYO5A, HNRNPAB, PPAT, SS18, MED4, HNRNPL, SF3B2, AGO1, AP2A1, SRRM2, ACTA2, HSPA1B, EDC3, SEPTIN9, IMMT, DST, PLEC, CAPRIN1, CAVIN1, MOV10, RBBP5, SFPQ, CAVIN3, RBMS1, RAD50, SEPTIN7, HNRNPA2B1, DDX20, MED27, TMOD3, HNRNPA0, ARID1A, OASL, RPS4Y1, RPL7, ANAPC10, RPLP0, MAP1A, ISG15, VPS37A, COL6A3, HDLBP, FN1, PRMT1, ANAPC5, KIF1C, HNRNPA1, LARP1, H1-5, FXR1, PYCR1, MYO1C, KMT2A, APOBEC3F, NONO, IFI16, RPS13, KHDRBS1, RPS8, DDI2, BCL7C, CHTOP, RPL10, VIM, CEP170, ARPC1A, POTEI, KDM6A, CREBBP, ANKRD40, CDK19, SMARCD2, TSG101, SMARCA2, VPS28, RPL8, ARPC2, PRKACA, CDC16, PRKRA, MED15, PPP1CA, SAMM50, HSPA5, PARP9, ARHGAP17, ARID1B, SPTBN1, EP400, MED13L, MYO6, NEXN, NARS1, ATXN2L, TUBGCP2, RBM25, RBBP4, MED28, ENAH, SEC24A, EHD3, CALD1, RBMX, YBX3, AP2B1, HNRNPA3, EIF4G3, PLOD1, TNS1, TRRAP, HNRNPC, LRRFIP2, SHKBP1, FAM120A, LIMCH1, STAM, ACTBL2, EFHD2, FLII, TUBB3, MYL6, ZNFX1, SVIL, EIF4A1, RPS4X, NUFIP2, RPL6, IGF2BP2, AKAP9, LRRC59, MED12, SEPTIN10, MED30, STAU1, SEPTIN6, TSLIG3A, ACTC1, DDX3X, LUZP1, ASH2L, DBN1, NCOA6, EP300, ACTN1, ERBIN, DAPK3, SMARCE1, THBS3, ASPH, PAXIP1, RPL13, TPM3, MED8, ACTG1, AGO3, FAM120C, CHCHD3, BCL9L, KCTD3, LASP1, MED23, EIF2S3, RPL19, ACTL6A, FLOT2, ATAD3A, FMR1, EHD1, CTTN, BCLAF1, MAP4, LIMA1, SEPTIN8, DPF3, MX2, DPF2, VASP, SAP130, NFAT5, ARHGAP24, SNX9, CMAS, TBC1D10B, PYCR2, RTRAF, AGO4, RAI14, PRKAR2A, RPS5, PCBP2, SMARCC2, CSDE1, ANAPC7, EIF3F, ACTB, KANK1, RPS27A, DERA, AP1B1, SMARCB1, SEPTIN2, MYH11, DNAJC13, MED20, DMAP1, HNRNPD, RBBP7
Column: FEBS-292-776-s002.xlsx-Rep1-Unnamed_32

Genes (713): PABPN1, TIAL1, RPL11, MRE11, LTBP2, RAD50, SDF2, DBR1, KCTD10, PPIB, PDHA1, PLOD1, HSP90B1, HNRNPA0, RAC2, ARCN1, CLTC, AEBP1, RAVER1, EPN1, STAM, IDH2, TAGLN2, FARSA, CRYAB, MRPL55, SSBP3, PKM, POLR2I, TRIM32, PEF1, DARS1, STOM, PRDX6, FLI1, MEX3B, PUM2, RPL27A, SKP1, PDIA3, SRP72, FRMD6, ABCF2, SLC39A6, STOML2, DENR, VAPA, LBR, MAT2A, TLN1, TUBG1, RPRD2, TUBB2A, ANXA7, UQCRC2, PTK2, GAK, OSBPL10, RPL22L1, RPS15, SMAD3, MTCL1, FHL1, CCN1, PPP2CB, TMEM43, NAMPT, KLC1, RPL32, RPS24, LIMA1, IPO5, BCL9L, DNAJB4, RBM4, EPPK1, NBN, COPE, DGKA, ACOT8, SLC39A10, CCDC97, CLINT1, AP3M1, POLDIP3, ATP5PD, NDUFS6, EIF5B, PRKAR2A, HSPG2, NUMB, WBP11, CSTF1, PEX11B, HTRA2, TRIM28, RPS15A, FKBP9, UGDH, ZMIZ1, GANAB, HAPLN1, LOXL3, SH3BP4, MPG, RPL9, RIPK1, CNTNAP1, CRIP1, ARF4, CDC42, MTMR2, DCXR, DLC1, MVP, RALA, RPLP0, ERP44, ELAVL1, SMARCC2, EIF3M, KRT18, HNRNPDL, SLC12A4, ANKHD1, EIF4E, WDR24, DLG1, CCT4, PAK2, POSTN, CTNND1, NMD3, ATL3, ZNF346, SMARCA2, PPA1, COL18A1, NHERF2, TES, PFKP, RPAP2, PCBP2, ARID1A, ZFP36L2, EEF2, EIF3F, CNN1, MED4, VCAN, SAMHD1, TPP1, SETD2, SUGP1, AMOTL1, HPRT1, PTCD3, EIF4A1, MARS1, ALYREF, PICALM, XIAP, LARP4B, PHLDB1, DMXL1, PARVA, ATP5F1B, TARDBP, CAVIN1, THBS1, NUDC, EIF2S1, COPB2, EIF3B, P4HA1, FASN, MEPCE, HNRNPC, RPL3, NCOR1, SHC1, DNAJB1, MRPS35, AP3S1, LOC102724560, SEC31A, EEF1G, EIF4B, TXNDC5, CNOT1, FBLIM1, GNB2, SLC25A12, IARS1, RARS1, UQCRC1, SUPT4H1, CNP, C12orf57, ARHGAP24, HDLBP, STAM2, STAU1, MYOF, RCN3, RBM3, AFDN, YIPF5, GBE1, ILF2, LMAN2, HNRNPK, MRPS31, ILF3, FLNA, AGFG1, PSMF1, TMEM214, NOB1, NDUFV2, SUCLG1, UFD1, TAOK1, VDAC2, RPS21, LPP, SEC23IP, MYO1C, EIF3E, NDUFS8, YY1, CNOT2, SEC11A, PYGO2, VASP, HMGA1, PXN, RCN1, PTBP1, NUDT4, GFPT2, NARS1, NUP214, TBC1D22A, SEC24D, EIF2S3, PPP2R3A, LRCH3, RAB5C, TANC2, TGFB1I1, TRIM4, RBX1, DDX46, POLR2C, TRAF6, TGFB2, LARS1, ESM1, ITSN1, NDUFA8, PLOD3, SDF4, GPKOW, PCMT1, IMPDH1, MRPL49, RAB6B, SEMA3C, ACTL6A, RPS19, PABPC1L, TAGLN, NDUFA5, RPSA, TRMT112, TSPO, CSRP1, SDF2L1, HTATSF1, HSP90AB1, MRPL46, MBNL1, HSP90AA1, COPB1, RPS7, SQOR, NSUN2, RAE1, AP2M1, SERPINH1, ANXA11, LRPPRC, MIDEAS, HIP1R, HGS, PSMC5, SUGT1, SIK3, CSNK1E, CRIP2, COPA, G3BP1, RPL30, MAP4K3, LGALS3, SDHA, RPS6, DNM2, ERCC6, POLR2J, MGP, IQGAP1, MAP4K4, ZSWIM8, IGF2BP2, MIF4GD, IGF2BP1, PRKRA, SMAP1, LTBP1, FAM50A, NAP1L1, LMO4, CNOT9, UACA, DOCK6, MOGS, ARL6IP4, OXA1L, CIRBP, UBE3C, EP300, BRD9, CCDC6, PLCG1, GAPDH, NFS1, FAM91A1, RBM33, TRIP6, VPS37A, SNRPA1, DHX9, FLNC, MARCKS, TBC1D10B, RPS10, LIMS1, LANCL1, UGGT1, EIF3G, NDUFAB1, AP2S1, SRSF5, QARS1, GPX1, ZNFX1, EIF4H, ATP5PF, IGBP1, PAIP1, EHD2, S100A11, PHF6, PDLIM2, DNAJB11, PFN2, SRSF1, TIA1, EIF4G3, STAT1, EHD1, CTSZ, ETV6, CALU, PAPPA, SYNCRIP, STT3B, PYGB, MAP1B, YTHDF3, PXDN, RIOK1, RAN, FAM120A, PSMD9, NUP153, ITGBL1, TRIM56, CHCHD3, VDAC1, WDR70, RPL6, RPL31, SEPTIN11, HNRNPD, TINAGL1, CCT3, PPP1R13L, DSTN, MAPK1, P3H4, FNDC3B, FSCN1, USP4, RBMS1, PDIA5, MRPS23, ANXA2, CCN2, COPG1, EIF1AY, ERGIC1, LOXL2, SSB, PRKDC, PRKAA1, PRPS1, HNRNPAB, RCN2, PPA2, PDLIM5, PRDX3, ASS1, NID2, SYNE1, ZGPAT, ARHGAP12, SPATS2L, NOSIP, CTSC, LRRC47, CWC27, ATP2A3, NIPSNAP1, STK25, DVL2, EIF4G2, NRP1, SDHB, UHRF2, WDR59, RPS11, RANBP1, NUMBL, PABPC3, EIF3J, AP2A1, MAPKAP1, TFCP2, TUFM, PPP3CA, EIF2S2, LRRC59, FUBP3, KHSRP, HCLS1, USP15, DOCK7, TBL2, RPL22, SNTB2, FUBP1, TNS3, CCT5, PFKL, COMT, NECAP2, PPP1R12C, RABL6, PDIA6, HACL2, VPS26B, UBASH3B, AVEN, KPNB1, RBM22, SRI, CSRP2, DNAJC21, USP39, SRSF3, NDUFS2, PARN, TRIM25, RNF213, IMPDH2, PHAX, TOX4, TNIP1, CARM1, MTHFD1L, AHR, RPS3A, ZNF185, MAP4K5, DNAJC10, CD44, JAK1, PQBP1, MAP1A, MIA3, PDLIM4, BGN, LASP1, RAB3GAP2, UTRN, RPL35, DHX29, ITSN2, RASAL2, ILK, NUCKS1, IARS2, RRBP1, SEC22B, SRM, HNRNPU, CNOT7, DCTPP1, MARK2, EIF4A2, RPL28, CSNK2A1, KSR1, WBP2, VPS29, IFI16, SLFN5, TIPRL, ZFR, WDR7, UPF3B, FADS2, RSU1, EIF3D, WDR45B, TBL1X, NCBP2, COLGALT1, POLR2B, CDC37, SLIRP, SRRM2, WDR11, LANCL2, LARP7, EHD4, CTPS1, EIF3L, SEC24A, MECOM, TPD52L2, PRDX4, NUCB2, RHOG, DRG1, CCT7, WWTR1, CANX, MEST, MRPL48, METAP1, HNRNPLL, ABCE1, ATP5F1A, EPS15L1, SND1, GCOM1, LRCH1, ZNF503, P4HA2, GSR, EEF2K, ACSL3, CCT8, MPRIP, YWHAH, OAT, CLPX, EPS8, HNRNPA1, SNIP1, ATP5PO, NDUFS5, ATP5F1C, YTHDF2, MRPS22, CAD, RPS4Y1, RPA1, CFL1, GPSM1, PSMB1, MVB12A, TCP1, SEPTIN2, NFIB, RPL12, ZC3H7A, EIF5A, G6PD, HSPB1, EIF3H, XPO1, NT5DC2, CSTB, PSMA8, UQCRQ, SNX18, TCEA1, ACTN1, TBC1D2B, RACK1, P3H1, PHGDH, POLR2E, ERC1, ACTN4, ZMAT3, TRIM21, PSMD2, RPL39, CRKL, RPL15, ASCC3, DDI2, FBLN2, RPL8, QKI, FOCAD, PARP1, MTHFD1, SAMD4B, EIF1AX, HSD17B4, EIF5, NCLN, WARS1, KCMF1, SNX33, LAMC1, RAB1B, LRPAP1, PYCR1, ATP5PB, TUBB3, SMARCC1, GARS1, PLAA, RHOC, CCT2, ABCF3, TSG101, SGPL1, PRCC, TAB2, PTPN21, AP2B1, ATG2B, ACBD3, RPL29, RAB3GAP1, GAPVD1, MAPK3, RPL4, DNAJC3, EIF4G1, CNOT10, LGALS1, GLI2, CNOT4, HNRNPM, NF1, ACOT9, ZCCHC3, LGMN, TOR1AIP1, DKC1, CDK13, SMAD4, ENO1, CRTAP, USP16, AHSA1, BCAR3, MRPL40, DAB2, DAZAP1, PSIP1, AP3D1, RTN4, G3BP2, CSNK2A2, KIF5B, FLNB, NACA, HDGFL3, RPRD1B, SS18, PPIA, TRIM22, TRMT11, VIPAS39, RPS14, ZRANB2, NCBP1, PGM3, PDLIM7, THBS2, EIF4A3, RPL13
Column: FEBS-292-776-s002.xlsx-Rep2-Ensembl_Gene_ID

Genes (738): ZSWIM8, XPO1, PRKDC, NDUFS5, ZNFX1, KHSRP, MTCL1, PPIB, CWC27, PPIA, LRCH3, EIF2S1, IARS2, TLN1, FHL1, ATP2A3, CNP, RPL11, RPS24, PLOD3, HSP90AA1, UBASH3B, PPP2R3A, TUFM, FADS2, EIF4G2, HNRNPA0, DOCK7, ABCF3, RPL28, ASS1, SEC31A, ATP5PF, TCP1, LARP7, AP3D1, OAT, MARCKS, CLINT1, ARHGAP24, AP2S1, TAGLN, AFDN, NARS1, EP300, TES, ACOT9, MAP4K5, NIPSNAP1, PQBP1, RACK1, ATP5PO, COPB1, MPG, RPA1, PDIA6, MIA3, DSTN, TRIM25, SSBP1, LTBP2, HNRNPK, ACBD3, POLDIP3, RBX1, CRIP2, DCTPP1, RBM33, DNAJC10, CTPS1, LIMS1, RALA, RPL32, ZNF503, RPS15, NDUFAB1, PSMA8, DDI2, SDF4, DGKA, XIAP, SRM, PTBP1, TRIM32, GPX1, LANCL1, SMARCB1, PHLDB1, EIF4A1, TGFB2, EEF1G, SEPTIN11, EPS8, CFL1, CNOT2, P4HA2, MAPK1, VDAC2, ZNF346, IDH2, RPSA, TGFB1I1, SSB, STOM, DKC1, BCAR1, MAP4K3, FAM120A, HDLBP, RPL31, CNOT10, LGALS1, EIF4A3, RPAP2, AMOTL1, WDR24, RPL39, RAB6B, STAM2, NFIB, ABHD16A, NUP214, HNRNPC, SH3BP4, NF1, HNRNPLL, COMT, MYOF, MIF4GD, ZCCHC3, DARS1, ARHGAP12, SGPL1, IGF2BP1, LRPPRC, RPRD1B, ATP5F1C, HACL2, EIF4H, NUDT4, NDUFA5, TSG101, DNAJC21, PABPN1, AHR, RRBP1, DAB2, RPL6, CNOT3, RPS11, GANAB, ATP5PD, PFKL, SERPINH1, QKI, ANKHD1, RAD50, PDLIM4, CSNK2A1, AVEN, SLC25A12, MAPK3, NID2, KCTD10, IGBP1, PRKRA, NCBP2, ATP5F1A, DMXL1, UGDH, ARL6IP4, BRD9, NECAP2, FLNB, POLR2C, SRI, PYGO2, LBR, DAZAP1, HSP90AB1, SMAD4, SLC39A6, CCT8, CCN1, ERC1, HAPLN1, SMAD3, CAD, TRIM21, SLFN5, PABPC3, NUP153, YWHAH, ARCN1, LRRC59, HGS, PYCR3, SIK3, CCN2, PTPN21, SNRPA1, SLC39A10, NHERF2, PPA1, TANC2, G6PD, PPP1R12C, ITGBL1, ESM1, EHD2, USP16, TXNDC5, MARK2, ITSN1, YTHDF3, AP2A1, RPL27A, AGFG1, MBNL1, RARS1, CTSZ, GFPT2, PYGB, ATP5PB, COPG1, LARP4B, LPP, ZYX, GPSM1, EIF3L, P4HA1, MEPCE, CRIP1, POLR2I, VASP, FAM50A, UQCRC1, PPP1R13L, PXN, LMO4, TMEM43, PEX11B, CCT7, HNRNPM, COPA, MAP1B, MAP1A, CNOT4, EIF4G3, PRKAA1, CCT3, MRPS23, COPE, RAC2, GARS1, CDK13, AP3S1, ACTN4, PDLIM2, HNRNPDL, PSMC5, METAP1, SAMD4B, TINAGL1, LOXL3, RPS21, FUBP1, EIF3G, PFN2, EIF3F, LASP1, STT3B, EPN1, ATG2B, DLC1, SLC12A4, PRCC, NUCKS1, PHGDH, QARS1, THBS2, DOCK6, ARF4, CRYAB, SMARCC2, DVL2, TBL2, CIRBP, RPS10, SEC11A, C12orf57, NAP1L1, EIF3K, SAMHD1, UHRF2, RHOG, PLCG1, ERGIC1, WBP2, PDLIM5, TCEA1, RPL35, THBS1, ILF3, CNN1, TIAL1, LANCL2, PYCR1, PAPPA, HMGA1, RANBP1, IGF2BP2, SDF2, JAK1, CNTNAP1, DRG1, SYNCRIP, PARVA, BCAR3, UPF3B, SHC1, RPS3A, TBC1D10B, POLR2J, TUBB2A, RAB3GAP1, RPLP0, NMD3, BCL9L, NRP1, NUMB, RPS14, RASAL2, MRPL48, ILF2, GNB2, RBM22, GAPVD1, FUBP3, RPL4, PCK2, RPL7A, EIF3D, SUGT1, ANXA2, NUCB2, CHCHD3, AHSA1, TAB2, ZRANB2, MED4, EIF2S2, IARS1, VARS1, ELAVL1, ASCC3, WDR11, PSMC4, CALU, NOSIP, PLAA, TRIM56, PDHA1, WDR70, ETV6, VCAN, FNDC3B, USP15, ACSL3, VPS26B, EIF1AY, PSMB1, EIF3J, TRAF6, MRPS31, PPA2, UACA, NDUFS1, TAGLN2, MECOM, POLR2B, KIF5B, TRIM22, MEST, LRPAP1, ERP44, PDIA3, HNRNPD, SMARCC1, P3H1, TBC1D22A, CRKL, TOR1AIP1, IQGAP1, IMPDH2, TBL1X, PICALM, PAK2, EPPK1, SNX18, SPATS2L, MTMR2, CD44, STK25, ABCE1, HSPG2, G3BP2, ANXA11, WARS1, TARDBP, SND1, GSR, VPS29, CLPX, VDAC1, CRTAP, NOB1, SQSTM1, SDHA, DNM2, SRSF3, SETD2, FAM91A1, POLR2A, PSMF1, PPP3CA, EPS15L1, PHF6, ARHGAP17, POSTN, LAMC1, MAT2A, ATL3, MVP, RPL8, MEX3B, HIP1R, P3H4, LOXL2, MOGS, PSMD2, RHOC, YIPF5, DLG1, FLNA, SEMA3C, SNX33, HNRNPU, CTSB, SMAP1, PTK2, CNOT9, ZFP36L2, TOX4, MRPS35, RPL30, COPB2, POLR2E, TUBG1, HTATSF1, TRIM28, STOML2, RIPK1, KRT18, ABCF2, CCDC6, MRPL40, RPS6, TRIP6, SRSF5, PXDN, AP3M1, PRPS1, SRSF1, PARN, FRMD6, G3BP1, PRKAR2A, CCDC97, RABL6, DCXR, EIF4G1, TIA1, WWTR1, RNF213, SEPTIN2, GAK, CNOT1, EIF3B, SNTB2, HNRNPA1, TRMT112, SRRM2, FLNC, ZMIZ1, RPL29, EEF1D, NACA, EHD4, HTRA2, VAPA, MVB12A, NCLN, B2M, PARP1, ZMAT3, CSRP1, NDUFA8, PRDX6, RPS4Y1, GCOM1, SEC23IP, GLI2, ACTN1, KCMF1, DNAJC8, CCT2, CTNND1, CCT4, HCLS1, LMAN2, HPRT1, DHX9, CANX, TMEM214, CDC37, EEF1B2, IPO5, FOCAD, EIF2S3, STAU1, TRMT11, CAVIN1, RBMS1, TNS3, RPL13, NCOR1, AEBP1, FASN, PSMD9, RAB5C, RPRD2, PGM3, ZNF185, TSPO, NSUN2, EHD1, STAM, TFCP2, BGN, CLTC, EIF5A, AP2A2, UBE3C, USP4, YTHDF2, YWHAE, SSBP3, MRPL49, DENR, RAB3GAP2, MPRIP, ARID1A, FBLN2, PLOD1, NFS1, SDF2L1, PSIP1, PRDX3, ITSN2, CTSC, HNRNPAB, RPL3, VPS37A, COL18A1, PTCD3, ERCC6, CARM1, CDC42, CSTF1, RPS19, AP2B1, SDHB, RAE1, HSD17B4, RPL22, ZFR, MTHFD1L, SQOR, TUBB, DNAJB1, NUMBL, MRPL46, NDUFS2, EIF5, NDUFV2, ACOT8, UQCRC2, FBLIM1, PUM2, NT5DC2, LIMA1, EEF2, CSRP2, YY1, RCN2, DDX46, SMARCA2, CSNK2B, EIF1AX, ATP5F1B, LARS1, ALYREF, FLI1, FSCN1, MTHFD1, PPP2CB, LRCH1, RAN, RBM3, UQCRQ, OXA1L, SEC24D, WDR7, LRRC47, NBN, KSR1, CSTB, NUDC, EIF4A2, CCT5, RBM4, MIDEAS, PRDX4, ENO1, RAB1B, PEF1, WDR59, SUGP1, MAP4K4, CNOT7, GPKOW, HSP90B1, ZC3H7A, LGALS3, ILK, MRPL55, DBR1, MAPKAP1, SRP72, EIF3E, RPS15A, MYO1C, RSU1, USP39, SNIP1, LGMN, MARS1, RAVER1, SEC24A, TIPRL, IMPDH1, RCN3, PAIP1, TPP1, VIPAS39, PABPC1L, PCBP2, RIOK1, UTRN, TBC1D2B, DHX29, SKP1, MGP, WDR45B, UGGT1, TNIP1, STAT1, PCMT1, HNRNPL, EIF4E, SEC22B, RPL15, RCN1, SUCLG1, HSPB1, SLIRP, EIF3M, EIF5B, MRE11, ANXA7, PDLIM7, MRPS22, KLC1, ACTL6A, FKBP9, RPS7, FARSA, KPNB1, PFKP, PDIA5, LTBP1, IFI16, RCC2, S100A11, NAMPT, OSBPL10, TRIM4, SYNE1, TPD52L2, DNAJB4, EEF2K, NCBP1, SS18, GBE1, UFD1, COLGALT1, NDUFS6, SUPT4H1, PKM, CSNK2A2, RPL22L1, CSNK1E, RTN4, HDGFL3, GAPDH, TUBB3, NDUFS8, PHAX, EIF3H, DNAJC3, EIF4B, RPL12, DNAJB11, TAOK1, WBP11, ZGPAT, AP2M1
Column: FEBS-292-776-s002.xlsx-Rep2-Gene_Symbol

Genes (613): PDLIM5, RPL23A, FBLN2, MRPL11, RPS23, SKIC2, NAP1L1, TSG101, RPS6, HNRNPU, ASPH, SERPINH1, LEMD2, NAA15, EHD1, ELAVL1, COPE, PFKP, TNS3, TPR, SLC25A1, SMS, YTHDF2, MAP4, ARPC1B, AGO1, GTPBP1, DDX47, EIF4A3, HSD17B4, MAP7D1, RPL26L1, HERC4, SHMT2, SLC25A5, AAK1, PABPN1, NFIC, PCBP1, PHF6, SQOR, DRG1, UGDH, KPNA6, GANAB, FUS, MRPL3, YWHAE, AP2A1, SUCLA2, FLNA, ARCN1, RPS8, HSD17B10, MRPS12, RPS16, LSG1, TUBB2A, ZKSCAN7, TMPO, CCAR2, CCDC80, AKAP9, DDI2, RPL27, COPZ1, RPN1, ATP2A2, RAI14, FAM120A, KLC1, MYL6, RPS4X, EPRS1, ABHD14B, DGKA, COL5A2, ACO1, FGL2, GNL2, RPS27A, RPL38, CDC42BPA, HGF, ACTG2, EIF5AL1, RNF114, LYAR, MRPS5, TUBA1A, SART3, PLOD1, SPTLC1, ETF1, DDX5, TAF15, RPL7, CCT6A, ADAMTS1, PCBP2, KPNB1, SEC61B, SLC25A11, ZC3HAV1, DLD, RPS7, AP3M1, MRPL15, RPL13A, TUBB4B, PDIA5, MVB12A, PRSS23, EIF4G3, FBN1, EIF4A1, DYNLL1, VDAC1, MMP14, RPL13, DHX15, PDE4DIP, RPL32, LRRC59, LDHA, TFG, HDLBP, H1-10, NARS1, LPCAT1, LSM14A, RPS24, ASCC2, RRBP1, TUBB6, EWSR1, ADAM9, SCFD1, THBS2, BANF1, FXR2, MRPS28, SSRP1, CLTC, PSMD4, SRP68, SEPTIN7, PAPSS2, SRPK1, MRPL43, RPL10, TES, CRYBG1, MRPS9, NDUFA10, S100A9, MKI67, XRCC6, NAMPT, NFIX, RPS29, TRIP4, DYNC1H1, RACGAP1, ZC3H7B, PTGIS, TBL2, FLII, PGAM5, IQGAP1, PHGDH, COL12A1, TNS1, SPATS2L, TRAF6, HLA-C, RBM14, DLGAP5, RPS26, AGO2, MRPL16, GNL1, GBE1, DNAJC13, RPL36A, CLINT1, MT-ATP8, DAP3, ALDH18A1, PTGR1, SRSF4, ASCC1, MRPL22, ADAR, RPL27A, RPL4, PYCR2, NCLN, PFKM, MAP4K4, SERPINB6, ATL3, CAD, EIF2AK2, SERPINE2, VASP, CCT7, DNMT1, UTRN, IL33, RECQL, SSR4, ARF4, RPLP0, PGD, PRPF19, SAMD9, SRPRB, CLIC1, SUPT16H, DNMBP, AHCY, KIF3B, STAU2, MRPL44, RAN, SRSF5, ATP1A1, NMD3, AKAP8L, CDC42BPB, GTPBP4, UBE2L3, SURF4, MOGS, LARS1, RPL23, AFG2A, RPS3A, ACTR1A, MAP7D3, MRPS6, CTNND1, PRPF40A, IFI16, HSPG2, EHD2, AP1M1, OXCT1, MRPS34, RPL12, MYH10, HACL2, KARS1, RARS1, H1-5, NCAPH, RBM39, EMD, IGF2BP1, KHDRBS1, WDR1, LAMA5, NUMBL, RAB3B, TUFM, RPL30, CPSF6, EIF3D, CRLF1, FBLIM1, OTUB1, RO60, TRIM28, DYNC1LI2, TRIM25, LARP1, NUDT5, UBAP2, EEF1G, MRPS18A, RHOC, MYO6, AHR, MRPS7, MRPL53, MRPL10, RCC2, ERLIN2, FRG1, RPL10A, GFPT1, ACSL3, PDE12, LMO7, HIP1R, ESYT2, MYO1C, TNRC6A, TCP1, LIMS4, RPA1, MYO1E, TLN1, ABCF2, CKAP5, THBS1, G6PD, S100A8, SRP72, MARK3, STT3B, ROCK1, PTCD3, MOV10, RPL17, ABCE1, POP1, SNRPE, OTUD4, TMED10, AP2M1, PHLDB1, TSLIG3A, RPL3, RNPEP, LOXL2, PCK2, MYO18A, HHIP, NFATC4, NUDC, LPP, LRRC40, RPL28, RPL36, COPG1, GTF2E2, EIF4G1, PSMF1, MAPK1, MRPS11, CS, C11orf98, CEMIP, TRIM3, STK10, RPL5, SLC25A3, SRRM2, DNAJC10, ANXA10, CSNK1A1, LAMB2, RACK1, RALY, LARP4, MRPS14, ZC3H4, SLIT3, LTBP1, TRIM2, PARP4, YWHAQ, RBMS3, LUC7L3, MEPCE, RPL15, LACTB, THBS3, RPS11, GNL3, CARM1, ASS1, RPL6, TGM2, ILF3, RPS4Y1, MYO9B, RPS27, MBOAT7, S100A10, MARS1, CUL4B, NAV1, SLFN5, ANKHD1, MRPL32, PYGB, MRPL39, RPL35, EIF3CL, PABPC4, SEC61A1, PRKRA, MRPL38, NIPSNAP1, GOLGA2, ARHGAP17, ACOT9, TRIM21, PSIP1, PPP2R2A, UBASH3B, ARHGEF2, SRSF7, COL6A2, RFC1, RPL18, ENAH, DHX9, RPL7A, MYL12B, ALDH16A1, AP3D1, HNRNPDL, FARSB, MRPL9, FERMT2, RPL39, DDX3Y, NFAT5, CCT4, SNRPD3, ATXN2, CAPN1, TXN, EIF5B, MAGED1, MRPL13, GPX8, NPEPPS, RPL37, PSMC1, SMAD3, ALYREF, SYNCRIP, H1-3, HSD17B12, CMAS, TCOF1, FMR1, EEF1A1, FASN, COL6A3, COXFA4, GRWD1, MRPS25, LARP4B, SEC16A, FNDC3B, TUBB, PLOD2, RPL21, COPA, KIF5B, FARSA, HMGN2, MTHFD1L, CTPS1, KIF1C, HADHA, KTN1, AP3B1, SEC24C, FLNB, RPL29, HNRNPUL1, QKI, MRPL45, IARS1, PRRC2A, EEF2, PTGES3, TARBP2, MYH9, FADS2, SEC23IP, PDLIM7, LUZP1, FLNC, HINT1, RNH1, TUBA1B, HMGN1, TRIM5, LIMCH1, WDR6, CEP170, CAMK2D, MRPL28, ASCC3, PCM1, DEK, PYCR3, COPB1, PYCR1, CAPN2, MAP1A, ILF2, RBM4, PTK2, SPECC1L, GSPT1, MRPS15, UHRF2, SEMA3C, RPL35A, DARS1, H1-4, VAPA, DOCK7, LAMC1, HP1BP3, KIF2A, DHX30, RPL24, MRPS26, TRIP6, VARS1, TOP1, TRMT10C, ILK, TIMM50, RPS21, UACA, MCM5, ARHGEF7, SEC23A, USP10, ZNF598, RPS15, PRKCI, DDX3X, LDHB, MRPS21, DIMT1, NECAP2, SLC25A6, DHX29, COL18A1, PGM3, PBXIP1, APOBEC3C, FAU, GIGYF2, CD63, CSDE1, RPL18A, HGS, GARS1, MRPL27, PRKAR2A, RTCA, MAP1S, DDOST, UBTF, HNRNPA3, QARS1, PXDN, NEK7, GFPT2, LRRC47, CTSB, RPL14, NSUN2, RPS13, RPS25, RPS2, PSMD2, TUBA1C, SEC24D, IRS1, PSMD3, SF3B2, ACLY, COL3A1, ITGB1, MTHFD1, DST, MYL9, RPS15A, CNP, MRPS31, TUBB3, MACF1, MRPS22, MTDH, H2AC20, PRMT5, PNPLA6, MYBBP1A, HNRNPF, HK1, SRPRA, RPL8, HNRNPLL, FXR1, PARP1, PRKDC, SCYL1, H1-2, TOR4A, SEC24B, HNRNPK, SNX9, PFKL, RPL19, ATAD3A, DPP4, FRMD6, PLEC, RPS20
Column: FEBS-292-776-s002.xlsx-Rep3-Gene_Symbol

Genes (584): FAU, HNRNPF, NFIX, FGL2, AP1M1, ASPH, TRMT10C, MYO6, NECAP2, PCBP2, MMP14, MAP1A, RPL38, RPL21, HK1, MEPCE, AP2A1, CCT7, YTHDF2, RPS7, CPSF6, ACOT9, TUBB4B, CCAR2, KPNA6, SEC24B, TUFM, TNS1, RPL14, PFKL, RPS3A, CSNK1A1, EMD, TXN, MAP7D1, RPL10A, FLNB, MYL9, UTRN, FADS2, DDOST, ALDH18A1, CTSB, PYCR1, LTBP1, UBAP2, MRPS6, HERC4, PDLIM7, PYGB, RRBP1, GFPT2, SERPINE2, STAU2, RPL5, SRSF7, S100A8, HINT1, MRPS9, RPS15A, ADAMTS1, DHX9, TUBA1A, RPL35, TMED10, ACO1, PSMF1, DDX3Y, LSG1, WDR6, MRPL11, MRPS21, RPS11, SNX9, AP3M1, RBM4, MRPS11, RPS6, ACTG2, RPS29, DNAJC13, CTNND1, OTUD4, NUMBL, RPL39, ARHGEF7, DNAJC10, ENAH, NARS1, SEMA3C, MYO1E, RPL15, MRPS14, CAPN2, IL33, SRPRB, RPL32, TRIM25, PTGES3, DAP3, SMS, RBM39, TRIP6, PRSS23, UBE2L3, RARS1, DYNLL1, SUPT16H, MRPL32, NEK7, ILK, ELAVL1, ATP1A1, TNS3, SF3B2, RAB3B, VAPA, DYNC1LI2, KIF2A, COPA, THBS2, AAK1, ROCK1, CDC42BPA, RPL13, SLC25A5, PRKCI, DHX30, FRMD6, MRPL45, GOLGA2, ASCC2, LUZP1, EIF4G3, PHF6, PSMD4, PLOD2, ASCC3, CD63, CLTC, MRPL53, TRIM3, RPS4X, SCYL1, RFC1, HP1BP3, HGF, COL6A3, H1-10, LMO7, PYCR2, KLC1, MRPL15, TSLIG3A, HMGN1, RPL30, HDLBP, NSUN2, RPL8, MYH10, FNDC3B, RPL13A, IFI16, PFKM, RPL36, RPS13, DOCK7, RAN, MVB12A, RBMS3, LACTB, PFKP, SSR4, WDR1, SPTLC1, SEC23A, SEPTIN7, FAM120A, MRPS22, SEC61A1, RPL26L1, FLNC, NAV1, NCLN, SAMD9, MTDH, IRS1, PPP2R2A, PGAM5, KHDRBS1, RPL7, CCT6A, COPB1, RPL12, HIP1R, TGM2, RPL18, TSG101, ACSL3, ATP2A2, RACK1, TFG, SYNCRIP, SLFN5, DGKA, MTHFD1L, MRPS7, MAP7D3, MRPL3, CARM1, PDLIM5, PTK2, GFPT1, RPS26, NUDT5, SEC16A, MRPL43, NIPSNAP1, AKAP8L, QKI, PAPSS2, DDI2, TRAF6, KIF5B, RPL29, FXR1, H1-4, NAA15, SLC25A6, RPL27, ACTR1A, PGM3, HACL2, AGO1, RNPEP, TCOF1, LARP4, SCFD1, THBS3, APOBEC3C, NCAPH, AKAP9, GNL2, HHIP, LOXL2, UGDH, SERPINB6, MRPL9, MKI67, RPS27A, UHRF2, MRPL38, TBL2, EIF5AL1, LRRC47, TMPO, CMAS, PTCD3, PDE4DIP, ASCC1, EIF3CL, SLC25A1, PGD, EWSR1, PABPN1, PRPF19, MRPS5, NMD3, RALY, VDAC1, FARSB, ARF4, ARPC1B, MCM5, LYAR, PLOD1, RHOC, ATAD3A, HSPG2, ZNF598, SEC61B, ADAM9, CDC42BPB, RPS16, ZC3H7B, RPL24, SRSF5, RPS27, LUC7L3, KIF3B, FUS, SLC25A11, RPS24, RPS8, PCM1, ATXN2, H2AC20, RECQL, MARK3, ADAR, RPS2, RPL17, UACA, FASN, FXR2, RPL37, SRPRA, DYNC1H1, MRPS34, MRPL10, SMAD3, AHR, GPX8, H1-5, NAMPT, SUCLA2, LRRC59, DLD, RPL28, AP3B1, TUBB2A, LPCAT1, DPP4, RPS4Y1, IARS1, RPL36A, RO60, RPS23, PBXIP1, CRLF1, MAP1S, KTN1, FBN1, USP10, CAD, IQGAP1, DNMBP, TPR, QARS1, G6PD, NPEPPS, HNRNPDL, ZC3HAV1, LAMB2, MYH9, AHCY, GRWD1, TUBB6, SRP68, ETF1, RPL4, TRIP4, SHMT2, TRIM5, NAP1L1, MRPS18A, CRYBG1, C11orf98, CCDC80, PHLDB1, SEC24C, LARP4B, THBS1, KPNB1, DLGAP5, VASP, SLIT3, HNRNPLL, GARS1, PDIA5, AP2M1, PSMC1, MAGED1, PTGR1, ERLIN2, COXFA4, MRPL28, MTHFD1, RPL3, RPL9, RAI14, HMGN2, KIF1C, SART3, TUBB3, SPATS2L, PLEC, COL3A1, MRPL27, HSD17B4, PSIP1, CLINT1, OTUB1, MRPS28, EEF2, TLN1, PXDN, PRKRA, SRP72, PDE12, MOV10, MRPL39, FBLN2, PSMD3, HSD17B10, EHD1, GTPBP1, TRIM2, TES, SRSF4, S100A10, RPL35A, MAP4K4, CEMIP, STK10, ILF3, LARS1, MOGS, FARSA, MAP4, ACLY, MRPL44, FMR1, ABCE1, MAPK1, MYO18A, PRMT5, FERMT2, STT3B, HNRNPUL1, DEK, MYO1C, DST, PRKAR2A, AGO2, SQOR, RPL19, CUL4B, CNP, PRPF40A, HGS, YWHAQ, EHD2, RACGAP1, S100A9, ANKHD1, EEF1G, AFG2A, CSDE1, EIF4G1, DDX5, TUBA1C, LAMC1, TRIM28, CTPS1, DNMT1, RPL23A, SRRM2, DDX3X, EIF5B, NUDC, LAMA5, LPP, PCBP1, DHX15, RPN1, RPL18A, AP3D1, COL18A1, ARCN1, MRPL22, LARP1, GBE1, HNRNPU, EIF2AK2, LEMD2, SNRPE, CKAP5, PARP4, RPLP0, HSD17B12, TIMM50, CS, IGF2BP1, PABPC4, ANXA10, HNRNPK, ESYT2, PTGIS, HADHA, MARS1, ZC3H4, EIF3D, SRPK1, COL6A2, NDUFA10, PHGDH, SSRP1, FBLIM1, H1-3, SLC25A3, MRPS31, RPL23, GANAB, PARP1, XRCC6, SNRPD3, TCP1, SPECC1L, MYL6, LRRC40, HNRNPA3, DDX47, MYO9B, DIMT1, PSMD2, COPG1, LIMCH1, RPL10, ASS1, RPA1, RPS15, MYBBP1A, PNPLA6, DRG1, CCT4, EEF1A1, COPE, DARS1, EPRS1, RNF114, RBM14, GTF2E2, UBASH3B, CAPN1, LDHB, GTPBP4, MRPS25, RPL6, RPL27A, GIGYF2, TUBA1B, SERPINH1, COL12A1, OXCT1, EIF4A3, KARS1, ABCF2, FLNA, GSPT1, CAMK2D, RPS21, BANF1, TRIM21, POP1, SEC23IP, ITGB1, TARBP2, TOP1, ALDH16A1, RPS20, ARHGEF2, MRPS15, NFAT5, NFIC, ABHD14B, PRKDC, SEC24D, MYL12B, H1-2, EIF4A1, MACF1, UBTF, TOR4A, COL5A2, MRPL13, RTCA, DHX29, COPZ1, ATL3, ILF2, MRPS26, GNL3, MRPL16
Column: FEBS-292-776-s002.xlsx-Rep3-Ensembl_Gene_ID

Paper: PMC11839385
